Source: Rummagene, which extracts columns of genes from supplementary tables. Genes are given as human symbols even where the study used another organism, and not in the table's order.

Genes (147): ACKR3, ADORA2B, AK4, AKAP12, ALDOB, ALDOC, AMPD3, ANGPTL4, ANKZF1, ANXA2, ATF3, BCAN, BCL2, BHLHE40, BNIP3L, BRS3, BTG1, CA12, CASP6, CAV1, CAVIN1, CCNG2, CDKN1A, CDKN1B, CHST3, CITED2, COL5A1, CP, CSRP2, CXCR4, DCN, DDIT4, DPYSL4, DTNA, DUSP1, EDN2, EGFR, ENO1, ENO2, ERO1A, ERRFI1, ETS1, EXT1, F3, FAM162A, FBP1, FOS, FOSL2, FOXO3, GALK1, GAPDH, GBE1, GCK, GLRX, GPC1, GPC3, GPC4, GPI, GRHPR, HDLBP, HK1, HK2, HMOX1, HOXB9, HS3ST1, HSPA5, IGFBP1, IGFBP3, IL6, INHA, JMJD6, JUN, KDELR3, KDM3A, KLF6, KLF7, KLHL24, LARGE1, LDHA, LXN, MAFF, MAP3K1, MIF, MXI1, MYH9, NCAN, NDST1, NFIL3, NOCT, NR3C1, P4HA1, P4HA2, PAM, PCK1, PDGFB, PDK1, PDK3, PFKFB3, PFKL, PFKP, PGM1, PGM2, PHKG1, PIM1, PKP1, PLIN2, PNRC1, PPARGC1A, PPFIA4, PPP1R3C, PRKCA, RBPJ, RORA, RRAGD, S100A4, SAP30, SCARB1, SDC2, SDC3, SDC4, SELENBP1, SIAH2, SLC25A1, SLC2A1, SLC2A5, SLC37A4, SLC6A6, SRPX, STC1, STC2, TES, TGFB3, TGFBI, TGM2, TIPARP, TMEM45A, TNFAIP3, TPBG, TPD52, TPI1, TPST2, UGP2, VEGFA, VLDLR, WSB1, XPNPEP1, ZNF292
Column: 12864_2021_7724_MOESM2_ESM.xlsx-hypoxia_PCAcoord-Gene_Symbol
Caption: the data, it was noticed that HIF1A transcripts were elevated in the D4 liver (log**2**)  Additional file 2

Genes (106): AACS, ACACA, ACAD11, ACAD9, ACOT11, ACOT12, ACOT4, ACOT8, ACSL3, ACSL4, ACSS2, ADSS1, AGPAT4, AGXT, AHCYL1, ALAS2, ALDH5A1, ALDH6A1, AMD1, AOC3, ARG2, AUH, AWAT1, AZIN2, BCAT1, BCKDHB, BPGM, CHDH, CPT2, CS, DECR2, DGAT2, DGKA, DGKZ, DHTKD1, DLD, DMGDH, ECI1, EHHADH, ELOVL7, FH, FLT1, G6PC1, G6PC3, GAPDH, GATM, GCAT, GCK, GLS, GLUL, GLYCTK, GNMT, GPAM, GPAT2, GPAT4, HACD2, HACD3, HIBADH, HIF1A, HK3, HSD17B10, HYKK, IDH1, IDH2, IDH3A, KDR, KYAT1, L3HYPDH, LDHA, LIPC, LIPG, LPIN1, MCAT, MECR, ODC1, OGDH, P4HA2, PDHA1, PDK1, PDP1, PDP2, PFKFB2, PFKFB4, PFKL, PFKM, PFKP, PGLS, PHGDH, PIPOX, PKLR, PLOD2, PLPP1, PRPS2, PYCR1, PYCR3, PYGB, PYGL, RPEL1, SARDH, SDHC, SDSL, SLC16A3, SLC5A12, THEM4, TKFC, TKTL1
Column: 12864_2021_7724_MOESM5_ESM.xlsx-Sheet1-Gene_symbol
Caption: Additional file 5

Paper: PMC8147372
